Paper: PMC8415373 (part 2 of 5)
Source: Rummagene, which extracts columns of genes from supplementary tables. Genes are given as human symbols even where the study used another organism, and not in the table's order.

Column: supp_gr.275677.121_Supplemental_Table_S5.xlsx-NA19214-Gene
Caption: Supplemental Material
Genes (112): ABCB7, ACSL4, AKAP17A, ALG13, ARAF, ARHGAP4, ARMCX2, ARMCX3, ARMCX5, ASMTL, ATP6AP1, ATP7A, ATRX, CD99L2, CHM, CYBB, CYSLTR1, DDX3X, DMD, DNASE1L1, DOCK11, DYNLT3, EDA2R, EIF1AX, EIF2S3, ELK1, ERCC6L, FAM199X, FAM3A, FLNA, FMR1, FUNDC1, G6PD, GPKOW, GRIPAP1, GTPBP6, HAUS7, HCFC1, HMGB3, IDS, IL3RA, INTS6L, ITM2A, LAMP2, MAGED2, MAP7D3, MBNL3, MBTPS2, MECP2, MED14, MSL3, MTMR1, NSDHL, OFD1, P2RY10, PDK3, PGK1, PHF6, PHF8, PIM2, PIN4, PIR, POLA1, PRICKLE3, PRKX, PUDP, RAB33A, RAB9A, RBM3, RENBP, RLIM, RPL10, RPL39, RPS6KA3, SASH3, SAT1, SH3BGRL, SLC25A43, SLC25A6, SMC1A, SMS, STAG2, STK26, SUV39H1, TAF9B, TBC1D25, TBL1X, TCEAL3, TCEAL4, TCEAL8, TIMP1, TLR7, TMEM164, TMSB15B, TMSB4X, TRAPPC2, TRMT2B, TSC22D3, TSPYL2, TSR2, TXLNG, UBA1, UPRT, USP9X, VMA21, WWC3, XIAP, ZBED1, ZBTB33, ZFX, ZNF275, ZNF75D

Column: supp_gr.275677.121_Supplemental_Table_S5.xlsx-NA19247-Gene
Caption: Supplemental Material
Genes (106): ABCB7, ACOT9, ALG13, APEX2, ARHGEF6, ARMCX2, ARMCX3, ASMTL, ATP11C, ATP6AP2, ATP7A, ATRX, BEX4, BRCC3, BRWD3, BTK, CCDC22, CD99L2, CDK16, CENPI, CSTF2, CXCR3, CYSLTR1, DKC1, DMD, DOCK11, DYNLT3, EDA2R, EIF1AX, EIF2S3, ELF4, ELK1, FAM3A, FMR1, FUNDC1, G6PD, GPKOW, GTPBP6, HDAC8, HPRT1, HUWE1, IDS, ITM2A, KDM5C, KLHL15, LAMP2, MAP7D2, MBTPS2, MED14, MSL3, MSN, MTMR1, NKRF, NXT2, OGT, OTUD5, P2RY10, P2RY8, PDHA1, PDK3, PGK1, PGRMC1, PHF6, PHKA2, PIGA, PIM2, PIR, PLCXD1, POLA1, PRAF2, PRKX, PUDP, RAB9A, RADX, RBMX, RLIM, RP2, RPL39, RPS4X, RPS6KA3, SEPTIN6, SH3KBP1, SLC25A43, SLC25A6, SLC9A6, SLC9A7, SMC1A, SPIN4, SYAP1, TAB3, TAF1, TAF9B, TASL, TBL1X, TIMP1, TLR7, TRAPPC2, UBA1, UBE2A, UPRT, VMA21, XIAP, ZBED1, ZBTB33, ZFX, ZNF41

Column: supp_gr.275677.121_Supplemental_Table_S5.xlsx-NA19257-Gene
Caption: Supplemental Material
Genes (97): ABCB7, AKAP17A, AMER1, APOO, ARAF, ARHGEF6, ARMCX2, ATP6AP2, ATP7A, BCOR, BRCC3, BTK, C1GALT1C1, CD99L2, CDK16, CENPI, CSTF2, DDX3X, DHRSX, DKC1, DNASE1L1, DYNLT3, EBP, EIF2S3, ELF4, ELK1, EOLA1, FAM3A, FLNA, FMR1, FTSJ1, G6PD, GDI1, GPC4, GTPBP6, HAUS7, HCFC1, HDAC8, HUWE1, IDH3G, IDS, IRAK1, KLHL15, LAGE3, LAMP2, MAGED1, MECP2, MSL3, MSN, MTMR1, NAA10, PDHA1, PHF8, PHKA2, PIN4, PIR, PLCXD1, PLS3, PRAF2, PRICKLE3, PRKX, PRPS2, PUDP, RBMX, RBMX2, RENBP, RPL10, SASH3, SEPTIN6, SH3BGRL, SLC25A43, SLC9A6, SLC9A7, SNX12, STAG2, STS, SUV39H1, SYAP1, TAF1, TCEAL3, TCEAL4, TIMP1, TLR7, TMEM164, TMSB4X, TRAPPC2, TRMT2B, TSC22D3, TSR2, TXLNG, UPRT, USP9X, WDR44, ZBED1, ZBTB33, ZFX, ZNF275

Column: supp_gr.275677.121_Supplemental_Table_S5.xlsx-NA20514-Gene
Caption: Supplemental Material
Genes (47): ABCB7, ACOT9, ARHGAP4, ARMCX3, ARMCX6, BTK, DDX3X, DNASE1L1, DOCK11, EIF2S3, ELF4, GLA, GRIPAP1, HCFC1, HTATSF1, IDS, ITM2A, LAMP2, MAGED2, MAP7D3, MED14, MORF4L2, MTMR1, NXT2, P2RY8, PDK3, PHF6, POLA1, PRKX, PUDP, RBM3, RPS4X, SASH3, SH3BGRL, SLC25A6, TAF9B, TASL, TCEAL4, TIMM17B, TLR7, TMSB4X, VBP1, VMA21, XIAP, ZBED1, ZBTB33, ZFX

Column: supp_gr.275677.121_Supplemental_Table_S5.xlsx-NA20582-Gene
Caption: Supplemental Material
Genes (54): ABCB7, ACOT9, AKAP17A, APOO, ASMTL, DOCK11, EIF2S3, ELF4, GRIPAP1, HAUS7, HCFC1, IDS, INTS6L, IRAK1, ITM2A, LAMP2, MAGED2, MED14, MSL3, MSN, MTMR1, NDUFB11, NXT2, PABIR2, PDK3, PIR, PJA1, PRPS1, PUDP, SASH3, SEPTIN6, SLC38A5, SLC9A7, SNX12, STS, TAF9B, TBL1X, TCEAL4, TFE3, TIMM17B, TLR7, TMEM164, TRAPPC2, TSPYL2, TXLNG, UPF3B, UTP14A, VMA21, WWC3, XIAP, ZBED1, ZFX, ZMYM3, ZNF275

Column: supp_gr.275677.121_Supplemental_Table_S5.xlsx-NA20761-Gene
Caption: Supplemental Material
Genes (49): ABCB7, AIFM1, AKAP17A, APOO, ARMCX2, ASMTL, BTK, CD99L2, CSTF2, CXorf38, DMD, DOCK11, EDA2R, EIF1AX, EIF2S3, ELF4, FAM3A, FLNA, FMR1, GRIPAP1, HNRNPH2, HUWE1, KRABD4, LAMP2, MAGED1, MAP7D2, MSL3, MTMR1, P2RY8, PIR, PRKX, PRPS2, PUDP, RPS4X, SASH3, SEPTIN6, SH3BGRL, SLC25A43, SLC25A5, SLC25A6, SNX12, TBC1D25, THOC2, TIMM17B, TMSB4X, UBL4A, XIAP, ZBED1, ZNF275

Column: supp_gr.275677.121_Supplemental_Table_S5.xlsx-NA20808-Gene
Caption: Supplemental Material
Genes (74): ABCB7, ACOT9, AIFM1, AKAP17A, APOO, ARHGAP4, ARMCX2, ATP7A, BRCC3, CD99L2, CLIC2, CYBB, DKC1, DYNLT3, EDA2R, EIF2S3, ELF4, FAM3A, FMR1, FUNDC1, G6PD, GK, GRIPAP1, HAUS7, HCFC1, INTS6L, IRAK1, ITM2A, LAGE3, LAMP2, MAGED1, MAGED2, MAP7D2, MAP7D3, MCTS1, MED14, MORF4L2, MSL3, MTMR1, NXT2, P2RY8, PIM2, PIR, POLA1, PRKX, PRPS2, PUDP, RAB9A, RPL39, RTL8C, SASH3, SAT1, SLC25A6, SLC38A5, SMS, STK26, STS, SUV39H1, TAF9B, TASL, TFE3, TIMM17B, TLR7, TXLNG, UBA1, UBL4A, UTP14A, VBP1, VMA21, WWC3, ZBED1, ZBTB33, ZFX, ZNF275

Column: supp_gr.275677.121_Supplemental_Table_S5.xlsx-HG00132-Gene
Caption: Supplemental Material
Genes (51): ACOT9, AIFM1, ARHGAP4, ARMCX3, ATP11C, ATP6AP2, CD99L2, DOCK11, EIF1AX, EIF2S3, FMR1, GTPBP6, HCFC1, HUWE1, IDS, ITM2A, KDM6A, LAMP2, MED14, MSL3, MTMR1, NSDHL, PDHA1, PDK3, PHF6, PHF8, PIGA, PIR, PJA1, PRKX, PUDP, RPS6KA3, SASH3, SEPTIN6, SLC25A6, SLC9A7, SMC1A, SNX12, STS, TASL, TBL1X, TCEAL4, TLR7, TRAPPC2, TXLNG, UBA1, WWC3, ZBED1, ZFX, ZNF275, ZNF75D

Column: supp_gr.275677.121_Supplemental_Table_S5.xlsx-HG00133-Gene
Caption: Supplemental Material
Genes (83): ACOT9, AKAP17A, APEX2, ARHGAP4, ARMCX3, ASMTL, ATG4A, ATP6AP1, BCOR, BTK, C1GALT1C1, CD99L2, CDK16, CENPI, CHM, DHRSX, DMD, DNASE1L1, EIF1AX, ELF4, EMD, EOLA2, FAM199X, FLNA, FMR1, GDI1, GSPT2, GTPBP6, HCCS, HCFC1, HNRNPH2, HTATSF1, HUWE1, INTS6L, IRAK1, KDM5C, MAGED1, MAGEH1, MAP7D3, MMGT1, MORF4L2, MTMR1, NONO, NSDHL, NXT2, PDHA1, PHF6, PNPLA4, POLA1, PRKX, PUDP, RLIM, RPL10, RRAGB, SASH3, SEPTIN6, SH3BGRL, SLC25A6, SLC38A5, SLC9A6, SLC9A7, SNX12, STK26, STS, TAB3, TAF1, TBC1D25, TBL1X, TCEAL4, TFE3, TIMP1, TMSB4X, TRMT2B, TXLNG, UPF3B, UPRT, USP9X, VMA21, XIAP, ZBED1, ZNF275, ZNF75D, ZXDB

Column: supp_gr.275677.121_Supplemental_Table_S5.xlsx-HG00178-Gene
Caption: Supplemental Material
Genes (63): ACOT9, ARMCX2, ARMCX3, ARMCX6, ASMTL, ATP6AP2, BTK, C1GALT1C1, CCDC22, CD99L2, CYBB, DHRSX, DMD, DNASE1L1, DYNLT3, EDA2R, EIF1AX, EIF2S3, ELF4, GTPBP6, HDAC6, HUWE1, INTS6L, LAMP2, MAGED2, MAP7D3, MBNL3, MED14, MSL3, NKRF, NSDHL, NXT2, P2RY8, PDK3, PHF6, PHF8, PIGA, PIM2, PRKX, PRPS2, PUDP, RBM3, RPS6KA3, SASH3, SAT1, SH3BGRL, SLC25A6, SLC38A5, SLC9A7, SMS, SNX12, STK26, STS, SUV39H1, TBC1D25, TBL1X, TLR7, TXLNG, UPF3B, VMA21, ZBED1, ZFX, ZNF275

Column: supp_gr.275677.121_Supplemental_Table_S5.xlsx-HG00180-Gene
Caption: Supplemental Material
Genes (62): ACOT9, AKAP17A, ALG13, APOO, ARHGAP4, ARHGAP6, ATP6AP1, BRCC3, BTK, CLIC2, DDX3X, DNASE1L1, DOCK11, FAM3A, FLNA, FMR1, GDI1, HCFC1, HMGB3, IDS, INTS6L, IRAK1, LAMP2, MAGED1, MAGED2, MBNL3, MED12, MSL3, MSN, P2RY8, PDK3, PHF6, PHF8, PRKX, PRPS2, RAP2C, RBM3, RPL10, SAT1, SLC25A43, SLC25A5, SLC25A6, SLC38A5, SLC9A7, SMC1A, SMS, SNX12, STK26, SUV39H1, TASL, TBL1X, TCEAL4, TIMP1, TLR7, TMEM164, TMSB4X, TRAPPC2, TXLNG, USP9X, VBP1, XIAP, ZBED1

Column: supp_gr.275677.121_Supplemental_Table_S5.xlsx-HG00235-Gene
Caption: Supplemental Material
Genes (44): ACOT9, AIFM1, AKAP17A, ALG13, ARHGAP4, ARMCX3, CCDC22, CD99L2, DKC1, DOCK11, EIF1AX, EIF2S3, ELF4, FMR1, FTSJ1, GRIPAP1, HCFC1, INTS6L, IRAK1, ITM2A, MAGED1, MAGED2, MAP7D2, MED14, MSL3, NSDHL, PDK3, PHF6, PRICKLE3, PUDP, SASH3, SEPTIN6, SH3BGRL, SLC25A43, SLC38A5, TCEAL4, TFE3, TIMM17B, TLR7, TRAPPC2, TXLNG, VBP1, WWC3, ZBED1

Column: supp_gr.275677.121_Supplemental_Table_S5.xlsx-HG00245-Gene
Caption: Supplemental Material
Genes (72): ACOT9, AKAP17A, APOO, ARHGAP4, ARMCX2, ARMCX3, ASMTL, ATP6AP1, ATP6AP2, ATRX, BCAP31, BRWD3, BTK, CCDC22, CD99L2, CYSLTR1, DDX3X, DMD, DNASE1L1, DOCK11, DYNLT3, EIF2S3, FAM3A, FLNA, FUNDC1, GDI1, GK, GPR174, GRIPAP1, HCFC1, IDS, INTS6L, ITM2A, KDM6A, KLHL15, LAMP2, MAGEH1, MAP7D3, MED12, MED14, MORF4L2, NXT2, P2RY8, PGK1, PHF6, PRKX, PRPS2, PUDP, RBM41, RPL10, SASH3, SEPTIN6, SLC38A5, SLC9A7, SMS, SNX12, TAF9B, TASL, TBL1X, TCEAL4, TFE3, TIMM17B, TLR7, TMSB4X, TRMT2B, TXLNG, WDR44, WWC3, XIAP, ZBED1, ZBTB33, ZFX

Column: supp_gr.275677.121_Supplemental_Table_S5.xlsx-HG00250-Gene
Caption: Supplemental Material
Genes (44): ACOT9, AIFM1, APOO, ARHGAP4, ATP6AP1, ATRX, BTK, CD99L2, DMD, DNASE1L1, DYNLT3, EDA2R, FLNA, FMR1, GDI1, GRIPAP1, HNRNPH2, ITM2A, MAGED1, MAP7D3, MTMR1, NXT2, PDK3, PHF6, PIM2, PUDP, RBM3, RPL10, SASH3, SAT1, SLC25A43, SLC9A7, TASL, TBL1X, TFE3, TIMM17B, TIMP1, TLR7, TXLNG, UBA1, USP9X, VMA21, XIAP, ZBED1

Column: supp_gr.275677.121_Supplemental_Table_S5.xlsx-HG00261-Gene
Caption: Supplemental Material
Genes (65): ACOT9, AKAP17A, ARHGAP4, ASMTL, BRCC3, CD99L2, CLIC2, DDX3X, DKC1, DMD, ELF4, EOLA1, GTPBP6, HAUS7, HCFC1, HUWE1, IDS, IRAK1, MAGED2, MAP7D2, MAP7D3, MED14, MSL3, MTMR1, NXT2, PDK3, PHF6, PHF8, PIGA, PIR, PLCXD1, PUDP, RPS4X, SASH3, SAT1, SEPTIN6, SH3BGRL, SLC25A43, SLC25A5, SLC38A5, SLC9A7, SMC1A, SNX12, STK26, SUV39H1, TASL, TBC1D25, TFE3, TIMP1, TLR7, TMSB4X, TRAPPC2, TRMT2B, TXLNG, UBL4A, UPRT, USP9X, UTP14A, VBP1, VMA21, WWC3, XIAP, ZBED1, ZBTB33, ZNF275

Column: supp_gr.275677.121_Supplemental_Table_S5.xlsx-HG00269-Gene
Caption: Supplemental Material
Genes (55): ACOT9, AKAP17A, ARHGAP4, ARMCX3, ASMTL, ATP6AP1, BEX2, BTK, CD99L2, DMD, DNASE1L1, EIF1AX, ELF4, FLNA, FMR1, GDI1, GRIPAP1, GTPBP6, HUWE1, IRAK1, MAP7D3, MED14, MORF4L2, MSL3, MTMR1, NSDHL, NXT2, PHF6, PIN4, PIR, PJA1, POLA1, PRICKLE3, PRKX, RPL10, RPS4X, SAT1, SLC25A6, SNX12, STS, SUV39H1, TBC1D25, TCEAL4, TFE3, TIMM17B, TIMP1, UBA1, UBL4A, VBP1, VMA21, XIAP, ZBED1, ZBTB33, ZFX, ZNF275

Column: supp_gr.275677.121_Supplemental_Table_S5.xlsx-HG00272-Gene
Caption: Supplemental Material
Genes (63): ACOT9, AIFM1, AKAP17A, ALG13, APOO, ARHGAP4, BTK, CD99L2, CDK16, CYSLTR1, DHRSX, DYNLT3, EDA2R, EIF2S3, ELF4, FAM50A, GTPBP6, HCFC1, HTATSF1, HUWE1, INTS6L, IRAK1, ITM2A, KDM6A, MAGED2, MAP7D3, MMGT1, MTMR1, NSDHL, NXT2, PDK3, PHF8, PIN4, PIR, PJA1, POLA1, PRKX, RAP2C, RPS4X, SH3BGRL, SLC25A43, SLC35A2, SLC9A7, STK26, SUV39H1, TAF9B, TBC1D25, TBL1X, TCEAL4, TLR7, TMEM164, TMSB4X, TRAPPC2, TXLNG, UBA1, USP9X, VBP1, VMA21, WWC3, XIAP, ZBTB33, ZFX, ZNF275

Column: supp_gr.275677.121_Supplemental_Table_S5.xlsx-HG00282-Gene
Caption: Supplemental Material
Genes (44): ACOT9, APOO, ARHGAP4, ARMCX3, C1GALT1C1, CCDC22, EIF1AX, EIF2S3, ELF4, GRIPAP1, HTATSF1, IDS, IRAK1, KDM5C, LAMP2, MAGED1, MAP7D3, MED12, MED14, MORF4L2, MTMR1, NXT2, PHF6, PIN4, PJA1, POLA1, PRKX, RAP2C, RPS6KA3, SASH3, SLC9A7, STK26, TAF9B, TASL, TBL1X, TCEAL4, TFE3, TIMM17B, TLR7, TRMT2B, UPRT, XIAP, ZBED1, ZNF275

Column: supp_gr.275677.121_Supplemental_Table_S5.xlsx-HG00306-Gene
Caption: Supplemental Material
Genes (40): ACOT9, ARHGAP4, ARMCX3, ASMTL, BTK, CETN2, COX7B, DDX3X, EIF2S3, EOLA1, GRIPAP1, HCFC1, HUWE1, IDS, IRAK1, MAGED1, MAP7D3, MCTS1, MORF4L2, NONO, PDK3, PHF6, PLXNA3, PRKX, PUDP, SAT1, SEPTIN6, SLC38A5, SLC9A7, STK26, TASL, TBC1D25, TCEAL4, TFE3, TIMM17B, TIMP1, TMSB4X, TXLNG, XIAP, ZBTB33

Column: supp_gr.275677.121_Supplemental_Table_S5.xlsx-HG00309-Gene
Caption: Supplemental Material
Genes (75): ACOT9, AIFM1, AKAP17A, ARAF, ARHGAP4, ARMCX3, ARMCX6, ASMTL, ATP11C, ATP7A, C1GALT1C1, CHM, CYSLTR1, DDX3X, DHRSX, DNASE1L1, DYNLT3, EIF1AX, GEMIN8, GPR174, GSPT2, GTPBP6, HAUS7, HCFC1, HUWE1, IL3RA, ITM2A, LAMP2, MAGED2, MAP3K15, MBNL3, MED14, MOSPD2, MSL3, MTMR1, NONO, NSDHL, NXT2, PDHA1, PGK1, PHF6, PHF8, PIM2, PIR, PJA1, PPP2R3B, PRICKLE3, PRKX, PUDP, RAB33A, RAP2C, RBBP7, RLIM, RP2, SASH3, SAT1, SEPTIN6, SLC25A43, SLC9A7, SMC1A, STK26, TAB3, TAF9B, TBL1X, TIMP1, TLR7, TMSB4X, TRAPPC2, TXLNG, UTP14A, XIAP, ZBTB33, ZFX, ZMYM3, ZNF75D

Column: supp_gr.275677.121_Supplemental_Table_S5.xlsx-HG00320-Gene
Caption: Supplemental Material
Genes (56): ACOT9, AKAP17A, APOO, ARMCX3, ASMTL, C1GALT1C1, CCDC22, CD99L2, DKC1, DNASE1L1, EIF1AX, ELF4, EOLA1, G6PD, GTPBP6, HAUS7, HCFC1, HTATSF1, HUWE1, IRAK1, ITM2A, KDM5C, LAMP2, MAGED2, MAGT1, MAP7D3, MECP2, MED14, MORF4L2, MSL3, NONO, P2RY8, PHF6, PRICKLE3, PRKX, PRPS2, PUDP, SASH3, SAT1, SH3BGRL, SLC9A7, SMC1A, SNX12, TAF9B, TBC1D25, TBL1X, TFE3, TIMP1, TLR7, TMSB4X, TRAPPC2, USP9X, WWC3, XIAP, ZBED1, ZNF275

Column: supp_gr.275677.121_Supplemental_Table_S5.xlsx-HG00323-Gene
Caption: Supplemental Material
Genes (60): ACOT9, AIFM1, ALG13, ARMCX3, ARMCX6, ASMTL, BCOR, BTK, C1GALT1C1, CD99L2, DMD, DOCK11, EIF1AX, EIF2S3, ELF4, FMR1, FUNDC1, G6PD, GPR174, GRIPAP1, HUWE1, IDS, INTS6L, ITM2A, KDM6A, LAMP2, MAGED2, MSL3, P2RY8, PDK3, PHF6, PIM2, PIR, PRKX, PUDP, RBM10, RPS6KA3, SASH3, SEPTIN6, SH3BGRL, SH3KBP1, SLC10A3, SLC25A43, SLC38A5, SLC9A7, SMC1A, SNX12, STK26, TAF9B, TBL1X, TIMM17B, TIMP1, TMSB4X, TXLNG, UTP14A, VMA21, WWC3, ZBED1, ZBTB33, ZFX

Column: supp_gr.275677.121_Supplemental_Table_S5.xlsx-HG00324-Gene
Caption: Supplemental Material
Genes (51): ACOT9, AIFM1, APOO, ARHGAP4, ARMCX2, BTK, C1GALT1C1, DMD, DNASE1L1, EIF2S3, FLNA, FMR1, HAUS7, HCFC1, INTS6L, IRAK1, ITM2A, LAMP2, MAGED2, MED14, MORF4L2, MSL3, MSN, MTMR1, NSDHL, NXT2, P2RY8, PIN4, PIR, PRKX, PUDP, RBM10, RENBP, RPS4X, RPS6KA3, SASH3, SAT1, SH3KBP1, SLC25A43, SLC9A7, STK26, TAF9B, TASL, TBL1X, TCEAL4, TIMP1, TSC22D3, VMA21, WWC3, ZBED1, ZBTB33

Column: supp_gr.275677.121_Supplemental_Table_S5.xlsx-HG00326-Gene
Caption: Supplemental Material
Genes (48): ACOT9, ACSL4, AIFM1, AKAP17A, ASMTL, C1GALT1C1, CD99L2, DDX3X, DHRSX, DOCK11, DYNLT3, EIF2S3, ELF4, FLNA, HCFC1, ITM2A, KDM6A, LAMP2, MAGED2, MAP7D3, MED12, MORF4L2, NSDHL, P2RY8, PHF6, PJA1, PLCXD1, PRICKLE3, PRKX, PUDP, SASH3, SH3KBP1, SLC25A43, SLC25A5, SLC38A5, SLC9A7, SNX12, STK26, TCEAL4, TFE3, TIMP1, TLR7, TSR2, TXLNG, VMA21, XIAP, ZBTB33, ZFX

Column: supp_gr.275677.121_Supplemental_Table_S5.xlsx-HG00327-Gene
Caption: Supplemental Material
Genes (53): ACOT9, AKAP17A, APOO, ARAF, ARMCX3, ATP6AP1, BTK, CD99L2, CXorf38, DDX3X, DOCK11, DYNLT3, EIF1AX, EIF2S3, ELF4, FLNA, FMR1, GDI1, GK, GPC4, HDAC6, HMGN5, LAMP2, MAGEH1, MBNL3, MORF4L2, MSL3, MTMR1, NONO, P2RY8, PIN4, POLA1, PRKX, PUDP, RBM10, RPL10, RPS4X, SAT1, SEPTIN6, SH3BGRL, SLC9A7, STK26, SUV39H1, TASL, TCEAL4, THOC2, TIMP1, TRAPPC2, TSR2, TXLNG, UTP14A, XIAP, ZNF275

Column: supp_gr.275677.121_Supplemental_Table_S5.xlsx-HG00328-Gene
Caption: Supplemental Material
Genes (71): ACOT9, AIFM1, AKAP17A, APOO, ARHGAP4, ASMTL, ATP7A, BRWD3, C1GALT1C1, CD99L2, DDX3X, DHRSX, DOCK11, EIF1AX, EIF2S3, ELF4, ERCC6L, FAM199X, FAM50A, GTPBP6, HAUS7, HUWE1, IDS, IL3RA, ITM2A, LAMP2, LAS1L, MAGEH1, MAP7D2, MBNL3, MED14, MORF4L2, MTMR1, PGK1, PHF6, PIGA, PJA1, PLCXD1, POLA1, PRKX, PUDP, RAP2C, RPS4X, RPS6KA3, SASH3, SEPTIN6, SLC25A43, SLC9A7, SMC1A, SNX12, STEEP1, STK26, STS, TAF9B, TBL1X, TCEAL4, TIMP1, TMSB4X, TRAPPC2, TSPYL2, TXLNG, UPRT, VMA21, WWC3, XIAP, ZBED1, ZBTB33, ZDHHC9, ZFX, ZMYM3, ZNF275

Column: supp_gr.275677.121_Supplemental_Table_S5.xlsx-HG00331-Gene
Caption: Supplemental Material
Genes (57): ACOT9, AIFM1, AKAP17A, ASMTL, C1GALT1C1, CD99L2, DDX3X, EIF2S3, EMD, EOLA1, FLNA, FMR1, GRIPAP1, HAUS7, HCFC1, IDS, INTS6L, IRAK1, ITM2A, LAMP2, MAGED2, MAGT1, MAP7D2, MTMR1, P2RY8, PHF8, PIGA, PIR, PJA1, PRKX, PRPS2, PUDP, RBM10, RENBP, RPL10, SASH3, SEPTIN6, SH3BGRL, SLC25A6, SLC9A7, TASL, TBC1D25, TCEAL4, TFE3, TIMM17B, TIMP1, TLR7, TMSB4X, TRMT2B, TXLNG, USP9X, WWC3, XIAP, ZBED1, ZBTB33, ZFX, ZNF275

Column: supp_gr.275677.121_Supplemental_Table_S5.xlsx-HG00334-Gene
Caption: Supplemental Material
Genes (55): ACOT9, AKAP17A, APOO, ARHGAP4, ASMTL, BTK, C1GALT1C1, DDX3X, DOCK11, EIF2S3, ELF4, GK, GRIPAP1, HCCS, HMGB3, HNRNPH2, IDS, ITM2A, LAMP2, MAGED1, MAGED2, MAGEH1, MED12, MORF4L2, P2RY10, P2RY8, PHF6, PIR, PRICKLE3, PRKX, PUDP, RPS4X, SASH3, SEPTIN6, SLC25A43, SLC25A5, SLC9A7, STS, SUV39H1, TASL, TBC1D25, TIMM17B, TIMP1, TMEM164, TRAPPC2, TRMT2B, TXLNG, UBL4A, UTP14A, VMA21, XIAP, ZBED1, ZBTB33, ZFX, ZMYM3

Column: supp_gr.275677.121_Supplemental_Table_S5.xlsx-HG00350-Gene
Caption: Supplemental Material
Genes (24): ACOT9, APOO, ARHGAP4, CYBB, ELF4, GTPBP6, IDS, ITM2A, LAMP2, MTMR1, P2RY8, PDHA1, PDK3, PHF6, PIM2, PIR, PUDP, RBM3, SLC25A6, SUV39H1, TASL, TLR7, TMSB4X, UBA1

Column: supp_gr.275677.121_Supplemental_Table_S5.xlsx-HG00362-Gene
Caption: Supplemental Material
Genes (54): ACOT9, ACSL4, AKAP17A, APEX2, ASMTL, ATP6AP2, BTK, C1GALT1C1, CCDC22, CXorf38, CYBB, DMD, DOCK11, EDA2R, FLNA, FMR1, GRIPAP1, GTPBP6, HAUS7, HCFC1, IDS, INTS6L, ITM2A, KDM6A, MAGED2, MAGEH1, MED12, MED14, NXT2, OGT, PLCXD1, PRKX, PUDP, RBM10, RBM3, SASH3, SAT1, SEPTIN6, SLC25A43, SLC25A5, SLC9A7, SNX12, STS, SUV39H1, TBL1X, TIMP1, TLR7, TMSB4X, TRAPPC2, TXLNG, UBE2A, VMA21, ZBED1, ZFX

Column: supp_gr.275677.121_Supplemental_Table_S5.xlsx-HG00367-Gene
Caption: Supplemental Material
Genes (46): ACOT9, AIFM1, AKAP17A, ARHGAP4, CD99L2, CYBB, DOCK11, DYNLT3, ELF4, ERCC6L, GTPBP6, HCFC1, HDAC8, HTATSF1, IDS, INTS6L, IRAK1, ITM2A, MAGED2, MAGEH1, MTMR1, NAA10, NXT2, P2RY8, PDK3, PHF6, POLA1, PRKX, RPS4X, SASH3, SH3BGRL, SLC25A6, SLC9A7, SNX12, STS, TBC1D25, TBL1X, TIMP1, TRMT2B, TSR2, TXLNG, UTP14A, WWC3, XIAP, ZBED1, ZNF275

Column: supp_gr.275677.121_Supplemental_Table_S5.xlsx-HG00383-Gene
Caption: Supplemental Material
Genes (64): ACOT9, AKAP17A, ALG13, APOO, ARHGAP4, BCOR, BEX4, BTK, C1GALT1C1, CD99L2, CENPI, DOCK11, EIF1AX, EIF2S3, FAM199X, FMR1, FUNDC1, GTPBP6, HCFC1, HSD17B10, HTATSF1, HUWE1, IDS, INTS6L, ITM2A, KDM6A, LAGE3, LAMP2, MBNL3, MED14, MORF4L2, NSDHL, PDK3, PGK1, PHF6, PJA1, PLXNA3, POLA1, PRKX, PUDP, SASH3, SEPTIN6, SLC25A43, SLC25A5, SLC25A6, SLC9A7, SMC1A, SNX12, STK26, STS, TFE3, TIMP1, TLR7, TMSB4X, TRAPPC2, TSR2, TXLNG, UBL4A, UTP14A, VMA21, WWC3, XIAP, ZBED1, ZBTB33

Column: supp_gr.275677.121_Supplemental_Table_S5.xlsx-HG00384-Gene
Caption: Supplemental Material
Genes (80): ACOT9, AIFM1, AKAP17A, ALG13, APOO, ARMCX3, ASMTL, ATG4A, ATP7A, BEX2, BEX4, CCDC22, CD99L2, CXorf38, CYBB, DDX3X, DHRSX, DKC1, DOCK11, DYNLT3, EIF1AX, EIF2S3, ELF4, EOLA1, FMR1, GRIPAP1, GTPBP6, HUWE1, IDS, INTS6L, ITM2A, KDM6A, KLHL15, LAMP2, MAGED2, MAGT1, MED14, MORF4L2, MSL3, MTMR1, PDHA1, PGK1, PHF6, PHF8, PIR, PJA1, PRICKLE3, PRKX, PRPS2, PUDP, RPS6KA3, SAT1, SEPTIN6, SH3BGRL, SLC10A3, SLC25A6, SLC9A7, SMC1A, SNX12, STS, SUV39H1, TBC1D25, TBL1X, TFE3, TIMM17B, TIMP1, TLR7, TMEM164, TMSB4X, TRAPPC2, TRMT2B, TSPYL2, TXLNG, VMA21, WWC3, ZBED1, ZBTB33, ZFX, ZNF275, ZNF75D

Column: supp_gr.275677.121_Supplemental_Table_S5.xlsx-HG02215-Gene
Caption: Supplemental Material
Genes (42): ACOT9, AKAP17A, BTK, CD99L2, DNASE1L1, EDA2R, ELF4, EOLA2, FAM199X, GRIPAP1, HNRNPH2, IDS, KDM6A, LAMP2, MAGED2, MAGT1, MAP7D3, MED14, MTMR1, NXT2, P2RY8, PIN4, PLP2, PRKX, PUDP, RPS4X, SASH3, SH3KBP1, SLC25A6, SLC9A6, SNX12, STK26, TBL1X, TCEAL4, TIMM17B, TIMP1, TLR7, TMSB4X, TRMT2B, UPRT, WWC3, ZBED1

Column: supp_gr.275677.121_Supplemental_Table_S5.xlsx-NA06985-Gene
Caption: Supplemental Material
Genes (52): ACOT9, AKAP17A, ASMTL, ATP6AP2, CCDC22, CD99L2, CENPI, CFP, DDX3X, DMD, DOCK11, DYNLT3, EIF1AX, ELF4, FMR1, GRIPAP1, GTPBP6, HAUS7, HMGB3, IDS, MAGED1, MAGED2, MAGEH1, MBNL3, MED14, MORF4L2, MTMR1, NONO, PDHA1, PDK3, PHF6, PPP2R3B, PRKX, PUDP, RBM3, SASH3, SEPTIN6, SLC25A43, SNX12, SUV39H1, TCEAL4, TFE3, TIMM17B, TIMP1, TMEM164, TRMT2B, TXLNG, UTP14A, XIAP, ZBED1, ZBTB33, ZNF275

Column: supp_gr.275677.121_Supplemental_Table_S5.xlsx-NA07056-Gene
Caption: Supplemental Material
Genes (41): ACOT9, ASMTL, BEX2, CCDC22, DDX3X, EDA2R, EIF1AX, EIF2S3, HUWE1, IL3RA, LAMP2, MAGED1, MAGED2, MAGEH1, MBNL3, OGT, P2RY8, PUDP, RPS4X, SEPTIN6, SH3BGRL, SLC25A43, SLC25A5, SLC25A6, SLC9A7, SMC1A, SNX12, STEEP1, STK26, TASL, TCEAL8, TFE3, TLR7, TMEM164, TMSB4X, TRAPPC2, TXLNG, XIAP, ZBED1, ZFX, ZMYM3

Column: supp_gr.275677.121_Supplemental_Table_S5.xlsx-NA11830-Gene
Caption: Supplemental Material
Genes (66): ACOT9, APEX2, APOO, ARMCX3, ASMTL, ATP6AP1, ATP6AP2, ATP7A, BEX2, BRCC3, C1GALT1C1, CCDC22, CENPI, CFP, CLIC2, CTPS2, DDX3X, DHRSX, EIF1AX, EIF2S3, EMD, ERCC6L, FAM199X, FLNA, GDI1, GPC4, HUWE1, IRAK1, ITM2A, LAMP2, MAGED2, MAGEH1, MED14, MORF4L2, NSDHL, PIR, PJA1, POLA1, PRPS2, PUDP, RPL10, RPS4X, RPS6KA3, SASH3, SEPTIN6, SH3BGRL, SLC25A43, SLC25A5, SLC38A5, SMC1A, SNX12, STS, SUV39H1, TASL, TBC1D25, TBL1X, TIMP1, TLR7, TXLNG, UPRT, VBP1, WDR44, WWC3, XIAP, ZFX, ZNF275

Column: supp_gr.275677.121_Supplemental_Table_S5.xlsx-NA11832-Gene
Caption: Supplemental Material
Genes (54): ACOT9, AIFM1, AKAP17A, ARHGAP6, ARMCX2, ARMCX3, ASMTL, ATP11C, ATRX, BRCC3, CCDC22, CD99L2, CENPI, DDX3X, DMD, ELF4, FLNA, GPC4, GSPT2, HAUS7, HCCS, INTS6L, MAGED2, MED12, MED14, MID1IP1, MTMR1, NSDHL, NXT2, P2RY8, PDK3, PHF8, PPP2R3B, PRICKLE3, PRKX, PRPS2, PUDP, RAB39B, RPS4X, SEPTIN6, SH3BGRL, SLC25A6, SLC9A7, STK26, TBC1D25, TRAPPC2, TRMT2B, VBP1, VMA21, WDR44, ZBED1, ZBTB33, ZFX, ZNF275

Column: supp_gr.275677.121_Supplemental_Table_S5.xlsx-NA11892-Gene
Caption: Supplemental Material
Genes (43): ACOT9, ACSL4, AIFM1, AP1S2, APOO, ARMCX2, ARMCX3, BTK, CFP, DDX3X, DKC1, EDA2R, EIF2S3, EOLA1, FAM3A, FLNA, G6PD, GEMIN8, IDS, ITM2A, LAGE3, LAMP2, MAGEH1, MORF4L2, MSL3, PLXNA3, PUDP, RPL10, SASH3, SEPTIN6, SH3BGRL, SLC25A43, SLC25A6, SLC35A2, TIMP1, TMSB4X, TRAPPC2, UBL4A, USP9X, VBP1, ZBED1, ZBTB33, ZFX

Column: supp_gr.275677.121_Supplemental_Table_S5.xlsx-NA11918-Gene
Caption: Supplemental Material
Genes (58): ACOT9, AKAP17A, APEX2, ARHGAP4, ARMCX3, ASMTL, C1GALT1C1, CD99L2, DDX3X, DHRSX, DIAPH2, EIF1AX, EIF2S3, ELF4, FMR1, HTATSF1, HUWE1, IDS, LAMP2, MAGED2, MAGEH1, MAGT1, MAP7D3, MBNL3, MED12, MED14, MSL3, MTMR1, P2RY8, PDK3, PLCXD1, PRICKLE3, PRKX, PUDP, RAP2C, SASH3, SEPTIN6, SLC25A43, SLC25A5, SLC38A5, SLC9A7, SMC1A, STK26, STS, TAB3, TBL1X, TIMP1, TMSB4X, TSR2, TXLNG, USP9X, XIAP, ZBED1, ZBTB33, ZDHHC9, ZFX, ZMYM3, ZNF275

Column: supp_gr.275677.121_Supplemental_Table_S5.xlsx-NA11931-Gene
Caption: Supplemental Material
Genes (43): ACOT9, AIFM1, ARHGAP4, ATP6AP1, BEX4, CD99L2, CHIC1, DHRSX, EIF2S3, ELF4, FAM3A, FLNA, G6PD, GDI1, GRIPAP1, HCFC1, HPRT1, IDS, IRAK1, ITM2A, LAMP2, MAGEH1, MBNL3, MTMR1, PDK3, PRPS2, PUDP, RBM3, RPL10, SEPTIN6, SLC35A2, SLC9A7, SNX12, STS, TFE3, TIMM17B, TIMP1, TLR7, TRAPPC2, TRMT2B, TSR2, VBP1, ZFX

Column: supp_gr.275677.121_Supplemental_Table_S5.xlsx-NA12044-Gene
Caption: Supplemental Material
Genes (45): ACOT9, AKAP17A, APOO, ASMTL, BEX4, BTK, CD99L2, CFP, DHRSX, DKC1, DMD, DOCK11, EDA2R, EIF1AX, ELF4, EOLA1, IDS, IL3RA, ITM2A, MAGED2, MED12, MORF4L2, MTMR1, NXT2, PABIR2, PHF6, PRKX, PRPS2, PUDP, RBBP7, SLC25A6, SNX12, TBL1X, TCEAL2, TCEAL4, TFE3, TIMP1, TMSB4X, TRAPPC2, WAS, WWC3, XIAP, ZBED1, ZBTB33, ZNF41

Column: supp_gr.275677.121_Supplemental_Table_S5.xlsx-NA12058-Gene
Caption: Supplemental Material
Genes (81): ACOT9, AKAP17A, ARHGAP4, ARHGAP6, ARMCX3, ASMTL, BRCC3, BTK, C1GALT1C1, CCNQ, CENPI, CLIC2, DDX3X, DHRSX, DYNLT3, ELF4, FAM133A, FAM199X, FLNA, GRIPAP1, HCFC1, HDAC8, HNRNPH2, HUWE1, IDS, ITM2A, LAMP2, MAGEA3, MAGEA6, MAGED1, MAGED2, MAGEH1, MAP7D3, MED14, MORF4L2, MSL3, NXT2, PGRMC1, PHF6, PHF8, PHKA2, PIM2, PJA1, PLCXD1, POF1B, PRAF2, PRKX, PRPS2, PUDP, RBBP7, SAT1, SEPTIN6, SH3BGRL, SLC25A43, SLC25A5, SLC9A7, SMC1A, SNX12, SPIN3, STAG2, STEEP1, STK26, STS, TAF1, TASL, TBL1X, TCEAL4, TIMP1, TLR7, TMEM164, TMSB4X, UTP14A, VBP1, VMA21, WWC3, XIAP, ZBED1, ZBTB33, ZNF275, ZNF75D, ZXDB

Column: supp_gr.275677.121_Supplemental_Table_S5.xlsx-NA12341-Gene
Caption: Supplemental Material
Genes (65): ACOT9, APOO, ARHGAP4, ARMCX3, ARMCX6, ASMTL, BTK, C1GALT1C1, CCDC22, CD99L2, CENPI, DDX3X, DHRSX, DNASE1L1, DOCK11, EIF1AX, EIF2S3, ELF4, FAM3A, FMR1, G6PD, GRIPAP1, GTPBP6, HAUS7, IDS, ITM2A, LAMP2, MAGED1, MAGED2, MAGEH1, MED14, MSL3, MTMR1, NSDHL, NXT2, P2RY8, PDK3, PHF6, PHF8, PIGA, PIR, PRICKLE3, PRKX, PRPS2, PUDP, RAB33A, RTL8C, SEPTIN6, SLC25A43, SLC25A5, STEEP1, STS, TBC1D25, TIMM17B, TIMP1, TMSB4X, TRMT2B, TXLNG, UBA1, UTP14A, VMA21, XIAP, ZBED1, ZFX, ZNF275

Column: supp_gr.275677.121_Supplemental_Table_S5.xlsx-NA12348-Gene
Caption: Supplemental Material
Genes (45): ACOT9, AKAP17A, ARHGAP4, ARMCX3, ASMTL, BTK, DMD, EIF1AX, ELF4, EOLA1, FAM50A, GTPBP6, HCFC1, HUWE1, IDS, ITM2A, LAMP2, MAGED2, MAP7D3, MORF4L2, P2RY8, PIGA, PRPS2, RENBP, RPS4X, SASH3, SAT1, SEPTIN6, SH3BGRL, SH3KBP1, SLC25A43, SLC25A5, STK26, TASL, TBL1X, TLR7, TMSB4X, TRAPPC2, TXLNG, UPF3B, USP9X, VMA21, WWC3, ZBED1, ZBTB33

Column: supp_gr.275677.121_Supplemental_Table_S5.xlsx-NA12489-Gene
Caption: Supplemental Material
Genes (46): ACOT9, AKAP17A, ARHGAP4, ASMTL, ATP6AP1, BTK, CCDC22, CD99L2, CENPI, DDX3X, DHRSX, EDA2R, ELF4, HDAC6, HDAC8, ITM2A, LAMP2, MAGED2, MAGEH1, MAP7D3, MED14, MTMR1, NXT2, P2RY8, PABIR2, PDHA1, PDK3, PHF6, PHF8, PIR, PRKX, PUDP, RPS4X, SEPTIN6, SLC25A6, SLC9A7, SNX12, STK26, STS, TASL, TIMP1, TLR7, TMSB4X, VMA21, ZBED1, ZDHHC9

Column: supp_gr.275677.121_Supplemental_Table_S5.xlsx-NA12717-Gene
Caption: Supplemental Material
Genes (54): ACOT9, AIFM1, AKAP17A, ALG13, APOO, ASMTL, ATP6AP2, BTK, CD99L2, EDA2R, EIF1AX, EIF2S3, ELF4, FAM50A, FLNA, FMR1, GRIPAP1, HNRNPH2, IDS, INTS6L, LAMP2, MBNL3, MED14, MORF4L2, NONO, NSDHL, P2RY8, PABIR2, PHF6, POLA1, PRKX, PUDP, RBM10, RBM3, SEPTIN6, SH3BGRL, SH3KBP1, SLC38A5, SLC9A7, SNX12, STK26, TBL1X, TIMM17B, TIMP1, TMSB4X, TRAPPC2, USP9X, VBP1, VMA21, WWC3, XIAP, ZBTB33, ZFX, ZNF275
